Paper: PMC11372409
Source: Rummagene, which extracts columns of genes from supplementary tables. Genes are given as human symbols even where the study used another organism, and not in the table's order.

Column: EFS2-22-e8984-s001.pdf-133-D2
Genes (5): CD1A, ACKR2, MAB21L3, DIO2, CD1D
